Paper: PMC7490267
Source: Rummagene, which extracts columns of genes from supplementary tables. Genes are given as human symbols even where the study used another organism, and not in the table's order.

Column: 41396_2020_693_MOESM3_ESM.xlsx-logFC_Fig_3B-Unnamed_14; 41396_2020_693_MOESM3_ESM.xlsx-KEGG_Fig_3C-Unnamed_1
Caption: In the PCA analysis, there was less difference upon the illumination (PC**2**)  Supplementary Table 2
Genes (6): C4A, C6, C5, C7, C2, C3
